Paper: PMC7778992
Source: Rummagene, which extracts columns of genes from supplementary tables. Genes are given as human symbols even where the study used another organism, and not in the table's order.

Column: gkaa941.nxml--Enzyme
Caption: Since **2**  Number of unique proteins modified by each PARPPARP1PARP10PARP2PARP3PARP11PARP14Other PARPs
Genes (6): PARP14 PARP11 PARP3 PARP1 PARP10 PARP2
